Paper: PMC12135344
Source: Rummagene, which extracts columns of genes from supplementary tables. Genes are given as human symbols even where the study used another organism, and not in the table's order.

Column: CNR2-8-e70242.nxml-TABLE_3-Target
Genes (6): CD24, CD27, CD19, CR2, CD38, PTPRC

Column: CNR2-8-e70242.nxml-TABLE_4-Target
Genes (5): CD27, CD19, TFRC, CD38, CD24
